Gene lists read by software from the paper's tables and supplementary files (Rummagene). Names were converted to human gene symbols, whatever the organism studied; row order is not kept.

Genes (18): RNF20, TOX, EGFR, CCR7, SATB1, FAS, CCR4, IL7R, CD69, TIGIT, SELL, ICOS, ITGAE, CCR2, USP22, TNFRSF4, TNFRSF18, HNF1A
Column: sciadv.aea0567_sm.pdf-104-SATB1

Genes (10): ICOS, CCR4, CD69, CCR7, CCR2, SELL, FAS, TNFRSF18, TNFRSF4, IL7R
Column: sciadv.aea0567_sm.pdf-110-TCF1; sciadv.aea0567_sm.pdf-110-TCF1_2

Genes (9): CCR7, CCR4, ICOS, CCR2, SELL, IL7R, TNFRSF4, CD69, TNFRSF18
Column: sciadv.aea0567_sm.pdf-110-TCF1_1

Genes (6): ITGAE, ICOS, CCR7, CCR2, CD69, TOX
Column: sciadv.aea0567_sm.pdf-127-Unnamed_3

Genes (12): CCR7, TOX, TIGIT, IL7R, SATB1, CCR2, ITGAE, CCR4, USP22, TNFRSF4, ICOS, EGFR
Column: sciadv.aea0567_sm.pdf-134-Unnamed_2

Genes (6): FAS, RNF20, EGFR, ICOS, IL7R, ITGAE
Column: sciadv.aea0567_sm.pdf-134-DE_Genes

Genes (7): EGFR, ICOS, CCR2, IL7R, CCR4, TIGIT, TNFRSF4
Column: sciadv.aea0567_sm.pdf-135-Unnamed_2

Genes (7): TOX, ICOS, SATB1, TNFRSF18, CCR2, EGFR, SELL
Column: sciadv.aea0567_sm.pdf-135-Unnamed_4

Genes (5): USP22, CCR2, TOX, CD69, TNFRSF18
Column: sciadv.aea0567_sm.pdf-138-Unnamed_3

Genes (6): FAS, TIGIT, HAVCR2, CCR4, CCR2, TNFRSF4
Column: sciadv.aea0567_sm.pdf-140-Unnamed_4

Genes (6): CD69, IL7R, ICOS, SELL, FAS, TIGIT
Column: sciadv.aea0567_sm.pdf-140-Unnamed_5

Genes (7): CCR7, ITGAE, TIGIT, ICOS, CD69, CCR4, TOX
Column: sciadv.aea0567_sm.pdf-140-Unnamed_6

Paper: PMC12778058
